Paper: PMC4400582
Gene lists read by software from the paper's tables and supplementary files (Rummagene). Names were converted to human gene symbols, whatever the organism studied; row order is not kept.

Column: elife06557.nxml--Murine_qPCR_primers
Caption: Gene expression levels were normalized to 36B4 or GAPDH. Primer sequences are listed in **Table 4**  Quantitative real-time PCR primer sequencesDOI: http://dx.doi.org/10.7554/eLife.06557.024CD36PLPTDGAT1DGAT2APOA4APOEAOPBMTTPPDK4CD68CCL6ACSL3ACSL5MOGAT2FABP1FABP2FATP1LPCAT3LPCAT1LPCAT2LPCAT436B4GAPDH
Genes (19): ACSL3, ACSL5, APOA4, APOE, CD36, CD68, DGAT1, DGAT2, FABP1, FABP2, GAPDH, LPCAT1, LPCAT2, LPCAT3, LPCAT4, MOGAT2, MTTP, PDK4, SLC27A1
